Source: Rummagene, which extracts columns of genes from supplementary tables. Genes are given as human symbols even where the study used another organism, and not in the table's order.

Genes (5): ATP2C2 TREM1 CXCL5 IL11 GAPDH
Column: gs-14-08-1456.nxml-Table_1-ID

Genes (5): CXCL5 HTR1E IL11 TREM1 ATP2C2
Column: gs-14-08-1456.nxml-Table_2-Genes

Paper: PMC12432966
